Paper: PMC9746917
Gene lists read by software from the paper's tables and supplementary files (Rummagene). Names were converted to human gene symbols, whatever the organism studied; row order is not kept.

Column: jciinsight-7-155481-s188.pdf-6-Heterozygous_missense
Caption: Supplemental data
Genes (17): EIF5B, ERP44, EXOC3L2, GRIK5, LRP1B, NR4A1, NTRK3, OSBPL6, REV3L, RNF220, RPTOR, SBNO1, SENP6, SMG7, TSC22D2, UBAP2, USP47
